Paper: PMC13791845
Gene lists read by software from the paper's tables and supplementary files (Rummagene). Names were converted to human gene symbols, whatever the organism studied; row order is not kept.

Column: 40035_2026_594_MOESM2_ESM.xlsx-Table_S6-Supplementary_Table_S6_Differentially_expressed_genes_upon_SIRT3_knockdown
Genes (2283): CTSV, KMT2C, MEX3C, RAB12, TSC22D2, IFIT1, PRADC1, DUSP6, DCAF12L1, DNAJC27, SMARCD3, ST6GAL2, MICAL2, C3, RAB14, AP2A1, ANGPTL4, NXF1, TDP2, RAD21, SPSB4, DPY19L1, SUPT3H, VIM, PTCD1, ATP2B1, ARC, RHOQ, BAG6, PPP2R5D, NOL4L, MEF2D, ZNF85, MTFR1, SH2D4A, ZSCAN29, MTCH1, SORL1, ARID5A, SPX, LMTK2, TWSG1, SNX33, TNNT1, AEN, RAP1GDS1, DUSP5, FLT4, CHST1, ARCN1, NOTCH4, TC2N, PWWP2A, PTPRF, SEMA4B, DENND3, FYN, CORO2A, PLP2, GFOD1, CHST6, FGD6, ZNF618, TRIM2, RPL18A, RNF24, KISS1, TCAF1, TP73, KLF9, RPL10, TMEM132A, SOX4, HS3ST3B1, WDR19, ZMAT3, MIB1, COPE, RAD54B, TMEM109, NOL8, TEX2, FIG4, SLC1A3, ZMYM2, TMEM192, THOP1, NCEH1, RNF20, DDX60, POLR1G, TRIM27, DIMT1, SYTL3, HIF1A, DUS4L-BCAP29, GLMP, ZDHHC22, STC2, TRIB1, MCFD2, MOB4, CHRM3, RNF139, GAL, IL4R, DYNC1I2, LASP1NB, MAP3K7CL, AGTRAP, NIBAN1, TLK2, DARS1, EIF3J, AMFR, COL5A2, KLHL29, PADI2, CPLX1, CDKAL1, PLEKHA6, SPC24, CASP4, PDLIM1, PNRC1, PVR, HSPA5, DLX2, BASP1, NOCT, RGL2, EME2, HMGXB3, ZSCAN16, TMEM50A, AKR1A1, PAPPA, COLEC12, VCAN, C1orf21, CLCA2, ZNF274, TOB2, ZRANB3, CD274, PPARA, ABCC4, TENM2, EXTL1, NECTIN3, ZNF639, STON2, ELOVL2, FBXL19, USPL1, LIFR, VAMP2, VEGFA, ENO2, TSC22D3, TOP1, NSD1, AP3S1, PLAUR, NRBF2, PDE1C, METAP1, RBSN, DOLPP1, PHKG2, EIF2B3, CNOT7, STK26, ADTRP, BIRC3, USP12, MRGBP, ERAP2, BHLHE41, MICA, NEDD9, WDR5, VAMP5, NEIL1, PRDX4, ABLIM3, JADE2, SERTAD4, CRISPLD1, UTP23, ALG2, TIGAR, BIRC6, PRKAR1A, SIM1, ALDH5A1, NID2, EBNA1BP2, PPP1R15A, PPARD, CLDN1, SMAD1, GLS, MGMT, LOC124907782, DEPDC1, SLC20A2, NPIPB3, STING1, MAPK1IP1L, MCM6, NDUFA1, MOAP1, NUP210, ZMYND19, LMO7, VHL, ZNF431, SEC13, EIF3F, NRK, CPT2, MICOS10-NBL1, EARS2, EHMT1, ZNF530, F2R, SDC2, SLC29A1, MRC2, FLRT2, RING1, KRT17, SNRNP48, CNTROB, PDE2A, OSBPL1A, MAL2, KANK1, FSAF1, UGT2B7, KIAA1217, POLE4, ELAPOR1, NDRG1, HMG20B, NOL9, SYT14, SEC62, ZNF268, DNMBP, DUSP22, CDK14, SAT1, L3HYPDH, SNPH, CCT4, DDX24, CRBN, PPP1R16B, LOC124900275, TPMT, PCGF5, LOC107987457, LOXL1, CFL2, HTRA1, CNIH1, MOB3A, NIPAL3, GRAMD1C, IGFBP5, CEACAM1, RBBP6, IL15, P4HA2, TMEM170A, PTX3, SERINC5, ZNF277, MYADM, SAMTOR, LMLN, PARP14, ARMCX5, ACADVL, PHLDA1, TRABD2A, MMUT, GRINA, ACAT2, BLTP1, DYDC2, RELB, S1PR2, PUM3, GART, P3H2, BOD1, HSDL2, RPS8, ARHGAP12, LMCD1, MAGED1, CASP7, RETREG2, BNIP2, EFR3A, ZC3H12A, NBPF9, ASB1, TGOLN2, PDPN, AP1M2, PLLP, ZFP91, PIGT, MCOLN1, FOS, RAB11B, SOCS2, CNOT8, TRIM36, QSER1, WHAMM, UQCC4, FOCAD, NID1, TATDN2, FBXO25, HAPLN3, HOATZ, WDR75, PSG6, TMEM214, HMMR, SLC36A1, LRRC28, SLC25A22, RNF145, LIPT2, IL1A, CEP135, RAB11FIP2, MEGF10, TNIP1, FKBP15, ARHGDIA, PCYT2, MEOX1, MCAM, ZBTB6, HOMER2, TRAM2, PLA2G6, BRD3, FILIP1L, ACSL1, CCNG2, CPNE2, DUSP12, FPGS, NXPE3, SERPING1, RBPMS, VPS36, INA, EGR3, G0S2, PRIM2, FKBP1A, ELL2, ASL, MATN3, TRPC4, CABIN1, BCL3, TSPAN15, IFT88, RNF5, PPP1R9A, TMEM67, RAB3D, TSPAN2, ST3GAL5, CLMP, MOK, ANXA4, HIPK2, FGD2, CWC25, GPAT3, UBXN2B, NAV2, SP1, PDCD1LG2, PALM, TMEM135, SKIDA1, RAB31, SLC44A1, MYO7A, LTB, KDM5B, ELF3, IFIT3, PRMT5, C21orf91, HSPH1, MARCHF5, GOLM2, TAF5, ITGAV, KDM6B, CENPQ, SLC16A5, COL12A1, TRNT1, WRNIP1, MID1, DCUN1D4, BMPER, ZBTB33, RASD2, MAN1C1, STAT5A, MID2, PPP1R13B, RAB8B, SEC61G, NPR1, NFKBID, AKR7A2, CCDC92, SLC35E2B, TRAF4, UQCC2, SECTM1, CASD1, PTGES, CHCHD4, ATP6V1G2, CASP1, RAPGEFL1, TBC1D4, UBLCP1, EGFL7, PWWP2B, IP6K2, CCDC80, CSTB, ABCB4, EFNA5, ADCK2, SMAP2, FKTN, EPS8L2, SRGAP3, IL13RA1, PTGR1, MVK, PRUNE2, CD2AP, RHOBTB3, CD74, RBM27, TRIM4, MYO7B, ZBTB44, TMEM181, GPX7, EPG5, NUAK2, QSOX1, FSD1, CPTP, PTK7, SLC4A8, KCNAB3, LRATD2, ATP5MC1, ALDH2, RSL24D1, OLFML3, CSF3, CCDC15, KIF15, MBTD1, PRELID1, ZC3H12C, RAPGEF3, CLN6, TBX3, GANAB, EIF4E3, MYO1B, SV2A, IPPK, NLRP1, MAP2K1, TPRG1L, MZT1, OAS2, SPMIP4, ZNF738, IL32, GAS6, PEA15, SNAPC1, PALS1, SCYL2, UQCRC2, RHEX, TBCB, HSP90AA1, SKI, SORBS1, CDK6, MED15, DIAPH1, NUDCD1, RAB27A, SMARCA1, AFG2A, THRB, NF2, ZFP36L1, LIMS1, PGF, CXCL6, PAIP1, COL4A2, KHDRBS3, CLTB, FLNA, GDF15, KBTBD11, SRGAP2B, ZNF703, FN3KRP, CCDC138, SSR1, ZNF699, SLC15A3, LOC102723553, SP100, NOVA2, CCHCR1, LRRC40, NACC2, ERP44, GTF3C4, PRSS35, TXNRD1, ABHD17B, MAP4K4, GLE1, SQOR, RNF13, MAN2B1, CREB5, ABHD17A, GLCE, RETREG3, ATXN1, ABCE1, CYLD, BFAR, MCCC2, TRIM22, MMAB, RPL4, PSG2, ELP1, CCDC69, FGF2, CARM1, HPCAL1, HK2, ODF2, GET3, GBP1, TRMT1L, PMAIP1, PMEL, TMEM14C, KRT81, EAF1, ZSCAN26, EBAG9, ZFR2, NUDT2, ADGRF5, RRAS2, FHDC1, CGGBP1, LAMC1, GPR180, DTYMK, TRAF2, ZFAND3, FIP1L1, NME3, SEPTIN2, CFAP184, EPB41L4B, ARHGAP29, SDC1, MSN, INAVA, GNAZ, AHR, NLRX1, CLIC6, SIN3B, KCNN4, PLK4, NDUFAF2, IFT57, MGST3, RBM18, FAM133B, CYGB, PSMG4, KCNK6, RNF170, OTUD4, ABCC9, TYMS, TMEM40, NDUFS1, KCNAB2, PSMC3IP, MAX, ZNF217, CRAMP1, NR4A2, CAV2, CDC25C, TLCD4, MRPS18B, TMEM230, CCAR1, PET100, TINF2, GDNF, BRWD3, H3C10, PLEKHA7, MAGED4B, TARDBP, MMP25, STIM1, SIRT1, BDNF, ZNF468, TMEM92, ABCC2, FN1, MARK3, GPSM3, MRPS6, ARPC4, EMSY, SPTLC1, SHANK2, SDC4, ZNF783, DCTN6, RMI1, F2RL2, PPP4R2, CD163L1, KRAS, DSE, TMEM263, TRPC1, PLIN3, HIF1AN, SPART, AFAP1, SLC7A5, ZSCAN9, ABAT, LAMB1, ERCC6L2, FBXO9, PBRM1, TPD52, IRS2, KLHL15, CDHR1, TNFAIP3, CTNNAL1, C1orf115, FTH1, RC3H2, PPP2R3A, EDEM3, SAA2, STYXL1, AKR1B1, COL8A1, BCAT1, NUDT9, MAP1A, PALLD, ZNF254, TM4SF1, ERCC2, ANKRD13A, EZH1, INTS8, ZFTA, S1PR1, CENPU, MAP1LC3B, SLC19A3, MIMS2, TCHP, ISCA1, SOCS3, COMMD7, SNAI1, CTNND1, SLC26A11, RFFL, TGFB2, ARL6IP1, POLR3E, C6orf47, LOC728743, SH3RF2, IL6, UGT8, TAC4, DHRS7, PSMD10, GPR162, ATOX1, TGFA, TRAPPC4, SERPINH1, ANTXR2, HCLS1, AP1AR, RRP36, CDC42SE1, PARP10, RMND5A, CHPT1, GNS, LPCAT2, SRPRA, ANKRD17, NAA25, MME, KRT34, NFKBIZ, LGALS9, MPLKIP, MCRIP1, APBB1IP, DNER, ARFGEF1, FAM169A, AACS, UBE2H, SERF1A, SRPK2, SURF6, ATP1B2, PRMT2, RHPN1, CPEB1, INPP5J, ASCC1, SCN5A, RPLP0, SNAPC4, TBCCD1, IGFBP3, PLEKHJ1, SETD5, ARRB1, WFDC3, WWTR1, CEMIP2, BTG3, APP, TPK1, ARMCX3, TSG101, LITAF, ADGRA2, ZNF525, APOL2, FST, CDC7, TNFAIP2, ECPAS, KCNJ12, DKK1, AKIRIN1, FXR2, MT-ATP8, TFB2M, SLC45A4, APLF, ITGA3, RIPK1, STX12, SEMA3B, SET, CTSA, SPEG, UST, XTBD1, NMI, CDK9, MYC, PITPNA, TPRKB, NSMAF, VPS52, TP53INP2, SUMO3, DEPTOR, ZNF334, ZSWIM5, PLXND1, ALG5, HNRNPLL, GID8, SMARCE1, TLE3, SGMS1, RSL1D1, KCTD12, RCAN1, USP46, TMEM178B, ACSS1, IARS1, PHF2, SPAG1, NLGN2, TFAP2C, HMGA2, MAT2B, SYTL2, ZNF672, HPCAL4, LSM2, GOLGA5, RNF144B, CD276, LOC124905135, EBI3, CASP3, KDM4B, FLOT1, PLIN2, DET1, FBXW2, PARP2, CTNNB1, PAPOLA, MARCKSL1, TNFRSF9, PLEKHB2, DPP4, DDX39A, TP53BP2, SINHCAF, ITGB3, SKIC2, C4BPB, GOSR2, RMND5B, COG1, MGARP, SNX32, CCDC97, CD40, ECT2, TEX10, DTX1, EMP2, NCDN, ALDH4A1, RACK1, C1orf198, ARL13B, USP11, SLC2A6, EIF2D, IKZF5, ETV6, TEX261, LOX, C9orf85, TBCD, TERF1, ST6GALNAC3, DOCK5, ABCA1, CXCL3, PPP3CB, PIP4P1, ZBTB43, FANCD2, FXR1, CARD16, GSTCD, TOGARAM1, INSYN1, PEG10, ADAMTS5, ACSF2, FGF1, TAGLN, LCP1, LRP4, ANXA1, TAL1, PPA2, HERC6, UBFD1, CLIC3, DNM1, PPIL1, ZFP37, PYGO1, MT-ND5, GNAI1, SEC22B, RPS10, OTULIN, EVI5L, SNX10, C12orf43, CTR9, MICB, CHPF, PITX2, NARS1, TAOK3, SORT1, ANKRD28, GPR78, GIPC1, AMIGO2, SCN4B, GNE, NEDD4, IGFBPL1, IER2, CLK1, ECI2, RAB11FIP5, PIGP, GCNT3, TOX, HID1, COMMD8, ITGA7, CCND3, NELFE, MIS12, SLC18B1, GNGT2, C6orf136, NAA30, NKX2-1, DHTKD1, BAG2, RRM2, NECTIN2, EXO5, FAM234B, DNAAF11, ARL2, AMPH, PAX8, MYOCD, TUBB, VAV1, PEX6, MIDN, CSRP1, RASGRF1, PPP1R11, DXO, ABCC10, NPEPPS, VDAC2, DYRK3, STX17, ATP9A, BECN1, MIDEAS, DSC2, LEF1, KRR1, TTLL5, CD2BP2, SEC16A, PTPRN2, CALCOCO1, CCDC107, BANP, HEG1, NDUFA5, PEAR1, BRD8, TSPYL2, SNRPC, PABPC4L, FSTL1, HS3ST3A1, PCDH18, GALNT11, DAXX, NR2F1, KPNA2, CDR2, LPP, TRPV2, FASTKD1, FLVCR2, ALPK1, ATAT1, CMTR1, LPAR1, SNX12, QPCT, NECAP1, MLEC, FAM76B, SPRYD3, GAPVD1, SSH3, EEF1E1, NYNRIN, SMURF2, NUDT4, MFGE8, COL27A1, MBNL1, IFFO2, RMI2, ZNG1C, COL6A1, PNMA2, UBE2K, KREMEN2, PPP1R3D, DDIT3, GPC6, ALDOC, PPOX, STRBP, PAX9, RGS2, TSPYL4, TLL1, IVNS1ABP, TRIM58, SEL1L, POLD2, STAT2, SNN, PIMREG, HKDC1, TIMM8A, MPP4, MDGA1, RPS23, GLO1, ZNF804A, PBX3, FHL2, SEPTIN3, RPA1, DDA1, PTK2, FAM171B, ABCC3, RABGAP1, MRPL1, LPAR4, ACTR10, RFX2, IGF2, SLC35B2, YIPF3, DPYSL2, DOK4, TCF3, PSG7, TINAGL1, ACSL5, MEAK7, INHBB, VAMP3, ZNF45, UGCG, CRYZ, SRPX2, IL1RAP, AP1M1, MAIP1, SPINT1, GUSB, FEM1B, CFAP20, SPIN1, RSRP1, PFDN6, KDM1B, MORC4, IL15RA, ANAPC7, AEBP2, CD8A, SPHK1, ATP2B4, ZDHHC20, TMEM154, AATF, NGF, KIAA1191, EPS15L1, SUSD2, ATPSCKMT, CHTF18, FAM43B, PSMB9, SHISAL1, C1QTNF6, RABL2A, RNASET2, RAD23A, GDI1, CD99, PHGDH, CLMN, ARMCX6, HIVEP1, OPHN1, CAND2, ATF7IP2, MCRS1, ZDHHC4, DDX56, CXCL8, PHF20L1, AGPS, LAYN, C5orf15, OASL, PDZD11, ZFR, SMG8, SHROOM3, JAG2, FXYD6, HAS2, SHLD3, QTGAL, ABCB1, MVB12A, KCNK3, FBRS, F11R, KIRREL1, INPP5E, SHISA9, PTPRD, TNFAIP1, ZNF587B, MDM2, ANP32E, GALNT7, RRN3, BNC1, SNCA, RASSF4, NOTCH1, PDZK1IP1, RALB, MRPS10, C1QTNF1, RABGGTA, EMP1, LPCAT1, MPC1, SNX3, COL13A1, LTBP2, AQP1, INKA2, JADE1, PPP2R5C, CADM4, C1GALT1, MPP1, AGBL5, NCBP1, SEMA5A, IREB2, ALCAM, NR1H2, CDKN2C, EXOSC9, SLC31A1, COLGALT2, SOCS5, TOX2, CCNE1, ACTC1, TSC1, RO60, TRNP1, EML1, DHFR, NNMT, CDKN3, UBIAD1, ANXA6, INHBA, MORF4L1, PSMD5, TNFRSF10B, DSCC1, PIK3CB, RFX7, SAMD15, DDI2, FGFR3, FBXO32, RIOX1, POFUT4, RIOK1, EEF2, SRPK1, ATXN7, LTBP4, KLHL8, UNG, ASPH, NRG1, SHISA2, WNK4, KIF2C, UMAD1, GMDS, UBR7, GDPD1, SPOP, CCNL1, MAPK14, PTBP3, PAG1, ELK3, MPC2, TCFL5, ANKZF1, PIGK, SERPINE1, HMGCR, UPP1, RASGRP2, ATF6B, TENT5C, SLC9D1, CRTC1, PNRC2, CSPP1, CES4A, TRAPPC1, EZR, TOB1, ID1, NELFB, PTPN11, ZNF765, SPARC, NBPF15, RASA3, ABL2, FSTL3, FAS, ARMCX5-GPRASP2, LYRM4, DDIAS, RAPH1, MT-ND6, SETD1A, PLA2R1, MAP9, SOD2, NHSL2, STX3, UBE2B, AFAP1L2, HOXB5, SARAF, FMN1, NSMF, FOSB, HTR7, IL1B, RNF141, LEPR, RAP2C, GRK6, KIAA1958, PDZK1, PITHD1, KPNA3, IFIT2, RPS27L, EFNA2, CKS2, EIF5B, PGPEP1, ACP1, INPP5K, TP53INP1, TCEAL2, EIF6, UBE2J1, MAP3K12, TAF7, NXT2, TGM2, RXRA, SLC43A1, IFT140, GBX2, PSMD2, RNF149, EDN1, RCAN3, LURAP1L, DENND6A, DTNB, HERC5, THUMPD3, WDR90, ERO1A, ZBTB41, CEP20, FAM174B, MRRF, ECM1, CXCL14, PON2, EEF1A2, STXBP1, UBA7, SPNS2, KHSRP, PPL, DOCK2, COL4A1, LIMA1, DDX52, EXOC2, NBPF14, BYSL, CDC14B, GSPT1, SKIC8, GOLGA2, ZNF714, ARHGEF4, IFT70B, SOAT1, ATG16L2, FNDC3A, VSIR, TPGS2, CXCL1, ZDHHC16, SLC30A6, PRMT2IP, ARHGEF6, R3HCC1, ABCA12, GPR108, CFAP97, CTSL, TERF2IP, LETMD1, CELSR3, COPS5, BAIAP2L2, MYEOV, SLC25A25, RXRB, SEPHS2, MYO10, PFKFB4, PRSS23, DCAF11, ATP10A, USP43, GPRASP2, SSX2IP, MARCHF4, NDRG3, ADAMTS3, ARID5B, NT5E, CFAP251, XDH, JUN, FDFT1, KRT8, LNP1, PLEKHH1, FTSJ1, WDR46, ATP6V1D, ZC3H15, KCTD20, SPIN4, PSG1, DOLK, POLH, RALGPS2, LBH, STAU2, POFUT2, GSDME, NCALD, GCA, SLC25A13, SLC10A3, SGK1, HSPA2, PAPSS2, RGMB, RPUSD4, HS2ST1, NAGK, PAFAH1B2, DNMT3A, YIPF2, GPR39, STEAP3, IGF2BP3, SMIM11, YTHDF3, APOL6, PLXNA4, PSAP, MRAS, IBTK, MX1, SMDT1, ZFPM2, NPIPB5, SLC7A1, MTA1, SLC9A1, CYREN, RYBP, MTF1, CD59, PDIA6, LMBR1, ARFIP1, CDC26, SH3BGRL, TMEM106C, RASGRP3, UNC13D, SRD5A1, AP1S3, ASF1B, XKR9, LDHC, ZNF28, HOOK1, ILRUN, SRP72, PIERCE1, CCL26, RRAGD, NFKB1, PFDN1, PINK1, TNKS2, SHMT2, TRIOBP, PTPN12, CNPPD1, AHNAK2, GLUL, ZNF280C, SH3D19, FITM2, PHTF2, HDLBP, FCHSD1, HAS3, MCUB, PDSS1, TNF, ITPRIPL2, NR2C2AP, IRX2, ZFAND5, TET2, GNPDA1, MSRB1, CBX7, NEK1, MOSMO, SACK1H, ABCA3, ABHD12, TNRC6B, NDUFS2, DAAM1, CNIH3, LOXL3, HPSE, CFAP43, BRPF1, KLF4, LRP10, SRGAP2C, CNNM4, MBNL2, NYAP1, TMEM268, SACM1L, HMGA1, PCLO, GPRC5B, PLBD2, LOC128966610, AASDH, TBC1D2B, TFRC, PWWP3A, TRAPPC2, KLHL5, REEP1, POLR3G, BUB3, ADRB2, FURIN, VARS1, MYO19, PFKL, INVS, CENPM, UBL5, TMEM185B, MYLK4, OAZ1, QSOX2, ANKRD33B, PER1, ARSD, SMAD6, ETV5, SNX30, PSG11, PNMA1, SYNPO, SLCO4A1, TTC5, PRKD1, MAFF, HOXB9, LZTS1, UBALD1, BICC1, DONSON, USP10, STYK1, DBNDD2, SLFN13, INPP5A, BRI3BP, MTNAP1, RIDA, EXOC1, PROS1, TRMT1, UBQLN1, CXADR, SCRN1, HCN4, CDK2AP1, DYSF, SLC30A1, PACS2, TRIM26, DHRS1, DACT3, CHEK2, TMEM209, ZNF462, ARHGEF2, MEA1, ACKR3, EIF3G, SH3BP5L, CCDC124, FOXE1, ERCC6, FBXW7, WDTC1, ZNF544, TNC, RPUSD1, PIGM, PSD4, POLD3, MRS2, ZCCHC10, ACOT8, KIFC1, MRPL33, IZUMO4, VPS26C, CPPED1, APOL3, FAM114A2, EDIL3, MIER2, SYCP2, GPRIN1, SPOCK1, AXL, PARN, MPZL2, XPO6, MFN2, PODXL, FNDC1, CCT6A, MYLIP, CA9, PFKP, TUBB3, FRAS1, TCF19, KLHL25, MACROD2, PEX2, RAP1GAP2, C6orf132, GFRA1, TM7SF2, NFE2L2, AKAP12, MAK16, IFRD1, S100A2, LRP6, TOR1B, TMEM106A, TNRC6A, CUTA, ADAM12, ABCC6, IFT81, FGD1, METTL9, VGLL3, ADCY3, NIPAL1, PHF1, SRGN, C17orf58, CASK, ID2, RHOBTB1, SLC43A3, IL2RB, ANKRD50, PLEKHG4B, RRBP1, TBC1D25, LNPEP, TUT7, FAM199X, ID4, FKBP10, MYO1D, BSG, TUBGCP2, RPS17, SLC25A19, ZBTB4, PIK3CD, PAK1IP1, PTAR1, GLRX3, DISP1, PRMT3, TPM4, PGGHG, TRMT2B, FOXD1, TUBE1, LRRN4, OSBPL3, IRF1, SEL1L3, ACADM, PDIA5, ARRDC3, MLPH, ACO1, OLFML2B, JPT2, BNIP3, ATAD3A, PTPRK, HLA-DOA, GON7, LRP12, TTC1, STX4, MBOAT2, SRCAP, ACTG2, TIFA, RALGPS1, ADH5, PKN1, ZNF439, MRM1, IQCK, IFIH1, TARS1, TSPAN31, PLAGL2, PTGS1, STK25, COL4A5, NADK2, PXDC1, KIF20A, RFTN1, TDG, ZNF214, RNF167, ACTN4, ZNF813, BTG2, MFSD1, TGS1, PXN, PLAAT4, HLA-B, SMAD3, PDXDC1, APOL1, TXNDC15, S100A3, NEGR1, DHX15, PTPN13, PSG9, COL11A1, GTPBP2, FKBP9, SAMD8, SUZ12, GBP3, KLHDC2, WWC3, PLTP, TLE2, FGFR1, NEO1, ARHGEF18, CCNJL, FABP5, SIKE1, HSPA14, RIC1, CIAO2B, KIF3B, DCBLD2, APBA2, LRP3, CCDC198, PSG5, CERS1, ANKRD18B, IFT70A, ADGRL2, RABL2B, NOL7, ERLEC1, ATP10D, WDR1, MTCL2, SLC35A4, SLC48A1, POU5F1, ADAMTS10, PPP1R26, THBS1, PTPRG, YKT6, LRP1, PGAP1, CDR2L, PADI4, PRRT3, MCUR1, COMMD2, USP7, COX7A2L, SPC25, NDEL1, ANKRD1, PADI3, KRABD2, ADAM19, RAB32, HBEGF, PRPF4, TMEM33, NPY1R, ZC3HAV1, C1orf216, SUCO, SUPT20H, PTPN2, C1D, STXBP6, CNN1, CNEP1R1, KIF5C, CCDC127, RNF168, DCDC2, DLAT, SFXN1, TMEM237, PARD6B, SLFN12, TVP23B, HADHA, LIMD2, SMARCA5, GOLGA1, PCDHGA11, RMP24, NUP54, PREX1, RANBP9, GLIPR1, PTGS2, VPS26A, LRRC34, FDPS, ITGA4, MYPN, NOG, ZNF92, PRMT6, PIN1, MMP1, BST2, LYN, MMS19, CD24, ARHGEF39, ZC3H7A, FLI1, PICALM, SLC41A3, RPS18, CDKN2D, COL25A1, TPD52-MRPS28, PSMG1, PRKCSH, GSKIP, FARSB, NR4A1, FANCE, PRRC2A, KANK2, MGAT3, ZNF200, GALNT13, RIC8A, SLC16A12, FKBP5, SNIP1, PDE4A, TBC1D8, SMARCAD1, CTPS1, DDAH2, CAV1, TRIM47, CSRNP1, VCL, SHROOM4, ZNF263, PAQR3, ABHD4, MSANTD3, MYDGF, TLE5, CUL7, DNAJA1, BRD3OS, USP31, KXD1, TENT5B, NEURL1B, MAMLD1, GOT1, PRRC2C, VSTM2L, EGR1, SLFN5, RAB8A, GOLGA3, ABT1, BPNT2, ANXA3, MARCHF3, PPP1R18, IFNAR1, HNF1B, ADORA2B, NR2F2, ATF3, KYAT3, ITGA6, BEND7, SSR3, MCL1, DUSP1, B3GNT5, RAD9A, NBL1, ME1, CENPH, SMIM40, TMEM14B, NUCKS1, ATP5PB, CREBBP, TEAD3, PDS5A, STX6, SRM, CARS2, INSYN2B, ATF2, KIF12, CCNJ, LY6K, ATF6, TOX4, JMJD8, ZNF251, CCNDBP1, CCDC50, SLC35F6, CRK, FMN2, VDR, EXOSC2, BBX, ITGB1BP1, TTC9C, FECH, TMEM200A, CDC42BPG, PCDH1, B4GALT1, LONP1, ZNF800, CERK, EFHD2, ZNG1B, NSF, OR2W3, ADAMTS6, CRIM1, KLF10, RCHY1, SSU72, ZDHHC18, FNBP1L, MVP, CSF1, PDLIM2, RTL8C, CDC42EP3, CAP1, ETF1, YBEY, HAPSTR1, CHMP4C, CCND1, HLA-DMA, EDEM1, UBE2M, AGTPBP1, GET1, SUSD5, H1-0, NPPB, SCARB1, ICE2, LAMA1, SRSF5, MED28, PLEKHF2, PDZD2, UAP1, PRCP, GARS1, GPR156, PGK1, QKI, NRIP3, FAIM, BLOC1S5, SLMAP, SPTLC3, TRIP10, SPATS2L, C14orf132, UXS1, TDRD7, PPME1, NTM, PLAT, ZNF608, CMTM4, QPRT, ABCC1, CLIC1, CTSZ, PPFIBP2, CFAP418, GCLM, RAC2, SULF2, CRYM, TRIM7, AMMECR1, TAF2, TSPAN13, ARNT2, PITPNM3, MYLK, WDR26, HES1, ZNG1F, TNS1, SOWAHC, PITPNM2, FGF13, TASOR, TSLIG3A, CENATAC, TMED10, SGK2, BCL2L13, CD300C, PITX1, AJAP1, BORCS8, DAG1, MAP1S, CTSS, IQCB1, GABRE, ANP32B, GDF6, BEX1, SLC38A2, CCDC9B, TFAP2A, AGPAT1, DNAJC12, TMEM216, SIRT3, ANKRD42, SREBF1, TMEM171, ABI1, NLRP10, IL7R, DHX16, TLR3, PAQR9, USF3, MEGF9, NPTX1, ABCG4, PRRG1, TBC1D22B, FNDC4, SCML2, ATP5IF1, SLCO3A1, CEMIP, TOP3A, ACOT7, ACTN1, FIBCD1, CYRIB, UTP6, MCM3, TRPV3, DNAJC15, CDH5, KCTD4, FUBP3, EXTL2, SELENOT, TRAF3, JOSD1, GBGT1, HSPA4L, DENND10, TTF1, VAV2, NBN, DMAC2L, DPP9, CPM, RNF207, YES1, EFNB3, SLC71A2, RPP40, GPRC5A, EFNA1, LRRC15, HK1, PPP3CA, OGFRL1, TMEM14A, TMED4, UBTD2, IFI27L1, ELOVL1, SDCBP, PPP6C, CDC37, ZNF185, DESI2, H2BC5, BRI3, PALB2, ATG12, HSPB8, CPT1A, ULBP3, ZNF311, ARHGAP22, TRRAP, RGS3, DHRS11, PTP4A3, THUMPD1, HEXIM1, MTBP, GRSF1, UBE2G2, CORO1C, PTGIS, IGFBP2, MXI1, FRMD4A, INSR, ACP2, SFT2D2, KATNB1, FAF1, SMC5, TRIM55, SEMA7A, BDH2, SGCB, S1PR3, JUNB, CAND1, CDYL2, BATF2, KALRN, SOX7, CLIP3, PPP2R3B, SLC35F5, CBX6, GGA2, SP3, B3GALT4, CHAF1B, SAA1, NNT, CXCL2, ZFPL1, NRXN2, XYLT2, SMG1, LARGE2, ROBO1, PSG4, SLC39A7, BTN3A2, ACTR2, TGFBI, SRC, PEX19, UAP1L1, FARP1, SMOX, MTDH, CNNM1, RCC2, EIF4A1, ARAP2, MAEA, HSF4, TP53I11, IRAK2, MGLL, CXCL5, APC, DNAJC25, RHPN2, PIGZ, DCK, SLC1A4, HMGN4, PLEKHA2, ACOT9, FZD6, LEPROTL1, CDCP1, DDIT4, GIPC3, SACK1B, GPX3, CRCP, SGCE, PPP1R13L, PLAG1, NFKBIA, NR1D2, EGFR, FRMPD3, ZFP36, GBE1, TGFBR2, EGR2, AOX1, CKAP2L, ADM, MFSD6, USP38, DOCK6, NUDCD2, WDR37, GLTP

Column: 40035_2026_594_MOESM2_ESM.xlsx-Table_S10-Supplementary_Table_S10_Centrality_metrics_of_genes_enriched_in_the_GO_term_Blood_vessel_morphogenesis
Genes (66): GBX2, TGFA, PGK1, CUL7, HK2, BMPER, PLXND1, S1PR1, HIF1AN, ATP2B4, COL8A1, GLUL, PRKD1, RAPGEF3, ECM1, ADGRA2, TGFBI, SRPX2, MCAM, NOTCH4, MAPK14, SP100, ATP5IF1, FGF1, NPPB, TGM2, ANGPTL4, NOG, SERPINE1, ADAM12, MFGE8, NPR1, ZFPM2, COL4A2, COL4A1, ITGB3, HMGA2, STIM1, ADTRP, LEF1, ARHGAP22, NR2F2, MYDGF, QKI, FLT4, FYN, ACKR3, HAS2, FN1, EDN1, B4GALT1, ADGRF5, FKBP10, FLNA, AQP1, LAMA1, XDH, ITGB1BP1, SPHK1, LOX, PPP1R16B, MYOCD, FGFR1, BSG, LRP1, TGFB2
